Source: Rummagene, which extracts columns of genes from supplementary tables. Genes are given as human symbols even where the study used another organism, and not in the table's order.

Genes (29): RSPO1, LCORL, UBIAD1, BMP7, ADAMTS3, MTOR, NHSL1, KAZALD1, HUS1, PDGFRA, COL5A1, CMPK1, USP1, FGF9, SOX2, RNLS, ADAMTS7, HMGA2, THBS4, STON2, IGF2, ADAMTS20, RBP3, FBN1, STXBP6, MAPRE2, INTS6, LMX1B, COL6A1
Column: 42003_2020_802_MOESM8_ESM.xlsx-sheet1-Unnamed_4; 42003_2020_802_MOESM9_ESM.xlsx-Supplementary_data_7-Unnamed_4
Caption: in human ocular tissues including cornea, sclera, ciliary body, or lens etc. (Supplementary Data **6**)  Supplementary Data 6

Genes (27): FBN1, FRAT2, DCAF16, PTEN, GNL2, CHRNG, CHRND, FRAT1, ADAMTS7, PRSS56, DNALI1, RSPO1, GSX2, EXOSC10, CHSY3, HDAC11, STXBP6, PGAM1, MEAF6, ADAMTS3, SFXN3, EIF4E2, MAPRE2, STON2, FBLN2, ARHGAP19, NHSL1
Column: 42003_2020_802_MOESM8_ESM.xlsx-sheet1-Unnamed_7; 42003_2020_802_MOESM9_ESM.xlsx-Supplementary_data_7-Unnamed_7
Caption: in human ocular tissues including cornea, sclera, ciliary body, or lens etc. (Supplementary Data **6**)  Supplementary Data 6

Genes (27): PDGFRA, HUS1, INTS6, MTOR, ADAMTS7, STON2, FBN1, KAZALD1, LMX1B, THBS4, RSPO1, STXBP6, IGF2, ADAMTS3, COL6A1, LCORL, COL5A1, HMGA2, FGF9, SOX2, RBP3, ADAMTS20, USP1, RNLS, BMP7, MAPRE2, NHSL1
Column: 42003_2020_Article_802.nxml--CREAM
Caption: Figure **1**  Summary of SNPs associated with corneal curvature in CREAM populations (P < 5.0 × 10−8), with replication in UK Biobank dataGENE(S)MTORRSPO1CMPK1/STILUSP1IGFBP5/TNP1CHRND/RPSS56HDAC11/FBLN1FNDC3B/GHSRSOX2LCORLPDGFRAADAMTS3RP11-125O18.1CWC27/ADAMTS6THBS4ADAMTS19/CHSY3OFCC1CASC15U6NHSL1HUS1RP11-91P17.1LMX1BCOL5A1RBP3RNLSFRAT1/FRAT2/ARHGAP19KAZALD1IGF2ADAMTS20HMGA2FGF9SNORD36INTS6STXBP6STON2FBN1ADAMTS7MAPRE2BMP7COL6A1

Genes (26): FGF9, RNLS, SOX2, FBN1, STON2, MAPRE2, PDGFRA, HMGA2, COL5A1, LCORL, ADAMTS7, RSPO1, LMX1B, IGF2, THBS4, COL6A1, MTOR, BMP7, INTS6, RBP3, ADAMTS3, HUS1, USP1, STXBP6, KAZALD1, NHSL1
Column: 42003_2020_802_MOESM5_ESM.xlsx-sheet1-Unnamed_3
Caption: using false discovery rates (FDR) set at a threshold of 1% from the Benjamini-Hochberg procedure2**3**  Supplementary Data 3

Genes (29): FBN1, MTOR, LMX1B, LCORL, INS, STXBP6, THBS4, RBP3, MAPRE2, FGF9, HMGA2, RNLS, COL5A1, PDGFRA, USP1, INTS6, CMPK1, CHRND, ADAMTS3, SOX2, STON2, BMP7, ADAMTS7, KAZALD1, HUS1, FRAT1, NHSL1, COL6A1, RSPO1
Column: 42003_2020_802_MOESM3_ESM.xlsx-Sheet_1-Unnamed_3
Caption: In the older group (n = 35,442), the top five genome-wide significant loci were RSPO**1**  Supplementary Data 1

Paper: PMC7081241
